Gene lists read by software from the paper's tables and supplementary files (Rummagene). Names were converted to human gene symbols, whatever the organism studied; row order is not kept.

Genes (16): BCL11B, HPCAL1, MBP, KRT17, RORB, RELN, MOBP, PCP4, AQP4, NPY, NTNG2, ADCYAP1, SNAP25, TRABD2A, CUX2, HBB
Column: vbag206_supplementary_data.pdf-2-Gene

Paper: PMC13532759
